Paper: PMC12365746
Source: Rummagene, which extracts columns of genes from supplementary tables. Genes are given as human symbols even where the study used another organism, and not in the table's order.

Column: v1.xml-Table_2--Gene
Genes (7): DGKE CFI MMACHC C3 CFH CD46 CFB
